Paper: PMC5702881
Source: Rummagene, which extracts columns of genes from supplementary tables. Genes are given as human symbols even where the study used another organism, and not in the table's order.

Column: mmc2.xlsx-Sheet1-Unnamed_1
Caption: a similar role in HCC, we performed a ceRNA prediction using a bioinformatics method (**Table S2**)  Table S2. Predicted ceRNAs for lncRNA HCAL
Genes (35): AAK1 ANTXR2 BMPR2 BNC2 CDS2 CR1 CREB1 CREBRF DCUN1D5 ERC1 FBXL20 FZD3 KMT2A LAPTM4B MCC MECP2 NSL1 PAG1 PALM2AKAP2 PDGFRA PPP1R12B PURB QKI RBMS2 SH3TC2 SOS1 SRGAP1 SSH1 STX7 STXBP5 TACC1 TET3 TNFAIP1 XRN1 ZNF652
